Paper: PMC7356291
Source: Rummagene, which extracts columns of genes from supplementary tables. Genes are given as human symbols even where the study used another organism, and not in the table's order.

Column: jcm-09-01851.nxml--Gene
Caption: of the two phenotypes compared to control subjects (p < 0.05, FDR < 0.1) (**Table 3**)  Altered expression of the 14-3-3 genes in individuals with schizophrenia or autism spectrum disorderYWHABYWHAEYWHAHYWHAQYWHAZSFN
Genes (5): SFN, YWHAE, YWHAH, YWHAQ, YWHAZ
